Paper: PMC11335479
Source: Rummagene, which extracts columns of genes from supplementary tables. Genes are given as human symbols even where the study used another organism, and not in the table's order.

Column: Table_1.docx-2-Gene_name
Genes (7): DCAF12L2, ESRRA, GALNT8, GOLGA6B, IPMK, PSKH2, TMEM128
